Paper: PMC9704970
Gene lists read by software from the paper's tables and supplementary files (Rummagene). Names were converted to human gene symbols, whatever the organism studied; row order is not kept.

Column: medi-101-e32059.pdf-4-Table_3
Genes (14): RB1 CDKN1A ESR1 FOS MAPK1 MAPK14 HIF1A PPARA JUN AKT1 MYC TP53 CCND1 RELA
